Paper: PMC8533158
Source: Rummagene, which extracts columns of genes from supplementary tables. Genes are given as human symbols even where the study used another organism, and not in the table's order.

Column: biomedicines-09-01333.nxml--Category
Genes (13): CCL5 CXCL10 IL10 IL13 IL15 IL17A IL1RN IL2 IL4 IL5 IL6 IL7 IL9
